Paper: PMC11055867
Gene lists read by software from the paper's tables and supplementary files (Rummagene). Names were converted to human gene symbols, whatever the organism studied; row order is not kept.

Column: 41598_2024_60205_MOESM1_ESM.pdf-0-X
Genes (27): TNFRSF19, CFAP74, LYPD6B, INPP4B, FRMPD2, VWA3A, TOGARAM2, FHL2, AK7, GJB4, SHANK2, S100A16, REEP4, TP63, KLHL6, GJB3, CD38, PTPN6, EZR, VSNL1, ACOT7, SFN, CAPN13, ESRRG, EDARADD, AKR1C2, RGS12

Column: 41598_2024_60205_MOESM1_ESM.pdf-0-Y
Genes (27): JHY, SHROOM3, ALDH3A2, STING1, CDC25B, PKM, UCP2, NME7, REC8, OSBPL3, BCO2, ADH7, LRRC27, WLS, GNA15, VWA3A, LY6E, PRNP, UNC5B, SHANK2, SLFN13, SLC16A3, GRAMD2A, PLEKHB1, ANKRD18B, TSPAN6, SYT17

Column: 41598_2024_60205_MOESM1_ESM.pdf-0-Z
Genes (23): SNED1, BNIPL, AGRN, PDLIM1, SHROOM3, HES2, OXGR1, RNF227, PPL, MYO1B, PGM2L1, ALCAM, NAA40, MFNG, SYNE1, CDCP1, MAL2, REC8, KIF22, TGFBR3, LRRC4, CD38, ALDH1A1

Column: 41598_2024_60205_MOESM1_ESM.pdf-1-NCALD
Genes (32): B3GNT2, CDC14A, CFAP57, OSBPL6, S100A16, CD38, SLC2A1, MAPK10, CAPN13, NUCB2, ARHGEF38, WLS, MCFD2, FHL2, INPP4B, GNA15, DRC1, PTGER2, SHANK2, PLA2R1, ADCY2, ABCC5, UBXN11, GJB3, ANKRD18A, ESRRG, CIMIP2B, HACD4, DIXDC1, DCDC1, ST6GAL2, MSH3

Column: 41598_2024_60205_MOESM1_ESM.pdf-1-ALDH3B1
Genes (35): LRRC74B, ALPK1, CLEC2B, ESRRG, CFAP52, TIAM1, PSCA, FER1L5, ADH7, MDFI, PLEKHB1, JPT1, TSPAN19, DRC9, IQANK1, IFT38, ZMYND10, TNFRSF19, VNN2, PLEKHG7, ABCC5, FAM227A, OSBPL3, CLDN8, CLIC5, SEMA4B, GLRB, SHANK2, STING1, GNA15, CCL28, COBL, TXLNB, NECTIN1, CSTB

Column: 41598_2024_60205_MOESM1_ESM.pdf-1-NOS2
Genes (31): SLC25A5, LIMCH1, CLIC6, SHROOM3, C21orf58, PNPLA7, FIGN, MAL2, BNIPL, LRRC46, PPL, ELK3, SYNM, IL4R, ATP10B, STRBP, COXFA4L2, LRGUK, LMO7, LPAR5, KIF22, GPR137B, ATP2B4, ADAM12, NAA40, TTLL5, JPT2, ALCAM, AGRN, TGFBR3, PLXNB2

Column: 41598_2024_60205_MOESM1_ESM.pdf-2-RCC1
Genes (36): NUCB2, COL7A1, CFAP299, CAPN13, TEKT4, TCTN1, CFAP52, TNFRSF19, CREB3L4, SGPP2, S100A9, RAB38, POLQ, MUC2, GJB3, KIAA2012, LYPD6B, NCALD, SFN, SH3BGRL2, PLEKHG7, CD14, RFX3, ZBBX, OXR1, KNDC1, CHN2, PTPN13, PPOX, SHROOM3, EZR, OSBPL3, VAV3, VWA7, FHL2, ESRRG

Column: 41598_2024_60205_MOESM1_ESM.pdf-2-APOBEC3G
Genes (33): ITGA6, GRAMD2A, CEP41, WDR38, CDH3, PLEKHB1, NUCB2, ANKFN1, CRISP2, PLEKHG7, GNA15, SLFN13, BCO2, CDC14A, SHANK2, IFT38, ALDH3B1, ROPN1L, DHRS9, CDC45, ADH7, SEMA3C, TNFRSF19, GLIPR2, MKI67, C12orf76, NME7, SACK1D, PKM, FGFR3, LYZ, CCDC78, TSNAXIP1

Column: 41598_2024_60205_MOESM1_ESM.pdf-2-LPAR5
Genes (32): AK4, PTGER2, GAPDH, SLPI, SMAD3, DLK2, MED25, AGRN, CARD8, PNPLA7, SELENOM, ANXA3, POLR2A, CDCP1, HSPH1, MVB12B, PLXNB2, STAT6, KRT19, RNASEH2A, DEGS2, SVIP, TK1, PPL, APOL1, RBM38, GJB2, BNIPL, PTGFR, ELK3, USP22, SDC1

Column: 41598_2024_60205_MOESM1_ESM.pdf-3-RSPH4A
Genes (34): ESRRG, ARRB2, CYB561A3, HES2, CFAP57, PDE6B, ARHGEF38, GNA15, NME9, EFCAB12, MASTL, CEP41, GJB3, SHANK2, REEP4, SFN, CFAP263, LAMC2, KLHL6, P2RY2, LEF1, CD38, FLACC1, ABRAXAS1, ARL4C, FHL2, PTPN13, DLEC1, CCDC39, TNFRSF19, CFAP100, TMPRSS4, KRT14, NME7

Column: 41598_2024_60205_MOESM1_ESM.pdf-3-CEP41
Genes (37): IL4R, SAXO2, FUZ, POU2AF1, OSBPL3, DRC7, PRSS12, SHANK2, DNAH9, MYOF, PRDM1, ANKFN1, TOGARAM2, TRIP13, RIPK4, RSPH3, RAB36, AGBL2, GLRB, DRC4, RASA3, COL7A1, PKM, CFP, JPT1, ALDH3B1, HACD4, TTLL9, CFAP70, BCO2, TNFRSF19, MISP, SMAD3, C21orf58, DMD, SLFN13, PLEKHB1

Column: 41598_2024_60205_MOESM1_ESM.pdf-3-HDGF
Genes (34): VNN2, TYMS, TSPAN12, GAPDH, HDGF, S100A9, LRRN1, CD200R1, WDR49, SYNE1, RAP2B, TGFBR3, LIG1, ANKRD65, NUCB2, HES2, NUDC, NCALD, ICMT, LGALS3, APOL1, PLXNB2, PPL, LRRC4, SVIP, NAA40, ALDH1L1, ACTG2, AGRN, HOPX, MASTL, BNIPL, CTSS, AK4

Column: 41598_2024_60205_MOESM1_ESM.pdf-4-TRIM3
Genes (32): CXCL6, SLC6A15, NCALD, TNFRSF18, ALPL, GNA15, FHL2, CD200R1, SPAG17, SYNE1, NQO1, SHANK2, CLEC10A, CFAP100, SORBS2, MORN1, AK8, TOGARAM2, CYP26A1, SERPINI2, MCM4, EPHA4, NEK5, GALNT14, ARHGEF38, C1orf87, CFAP299, ESRRG, CREG1, OSBPL6, ARHGEF4, LAPTM5

Column: 41598_2024_60205_MOESM1_ESM.pdf-4-ALDH3B1
Genes (34): MS4A8, PKM, SHROOM3, MOK, PLEKHB1, DNAH11, UCP2, PRNP, TNFRSF19, TNC, TMPRSS4, PSENEN, TOP2A, GNA15, SDK1, CCDC78, IP6K3, RAB27B, DNAH3, KCNE1, ATP5F1D, GJB2, OSBPL3, AGBL2, CDH3, VWA3A, HS3ST1, NCALD, IFITM1, TPD52L1, AZGP1, CYP2F1, CD14, SHANK2

Column: 41598_2024_60205_MOESM1_ESM.pdf-4-PLXNB2
Genes (33): CLIC1, TCTN1, LRRIQ1, AK4, MED25, STMN1, PLXNB2, ARL3, CFAP20, MEIS1, F2RL1, MCM4, NAA40, SLC16A3, NPHP1, PLK1, LIG1, STAT6, DNAH12, BNIPL, MAP9, CAPN5, EGLN3, FAT2, CD38, ABHD12, CLPTM1L, BRI3BP, AGRN, CYSTM1, TMEM45B, SVIP, NT5C

Column: 41598_2024_60205_MOESM1_ESM.pdf-5-CNGA4
Genes (34): TNFRSF19, TTC29, TEKT4, CFAP65, DNAH5, IL5RA, SYNE1, C1orf87, SHISA5, CFAP91, GCNT3, GJB3, ESRRG, CCDC30, DCDC1, PTPN13, CIMIP6, WLS, TRIM3, LRRC56, FHL2, SLC22A4, PLEKHG7, PPP1R14C, VWA7, SPAG8, MAL2, NCALD, VAV3, SHANK2, KIF19, REEP1, VNN1, OSBPL6

Column: 41598_2024_60205_MOESM1_ESM.pdf-5-GNA15
Genes (32): SHANK2, DYDC2, UCP2, CDH3, PLEKHG7, CSTB, CSTPP1, P2RY2, TIMELESS, CLEC2B, PKM, ITPR2, RAB38, RUVBL1, TSNAXIP1, EFHB, SERPINB4, ESRRG, C10orf67, GNA15, JPT1, DNAAF6, PEAK1, KIF19, PTPN13, WDR86, IGFBP2, NLRC3, OSBPL3, CFAP43, TTC29, NCALD

Column: 41598_2024_60205_MOESM1_ESM.pdf-5-BNIPL
Genes (29): BAK1, PPL, MUC4, REC8, SMAD9, PLXNB2, CAPN5, PIR, CLEC7A, NAA40, BAIAP2, IQANK1, SLC41A2, AK4, NOSTRIN, POLR2A, NUCB2, AGR3, CELSR2, AGRN, B3GNT2, REEP4, ZNF487, PNPLA7, BNIPL, FDXR, SVIP, MISP, DUOX1

Column: 41598_2024_60205_MOESM1_ESM.pdf-6-CCDC30
Genes (36): SHISA5, CLEC10A, SHANK2, KLHL6, SRPRA, FHAD1, ALDH3B1, STING1, SLC16A1, CRACR2A, PRR5L, ABRAXAS1, ESRRG, FHL2, ZBBX, IK, GNA14, CDC14A, DNAH5, OSBPL6, CCDC78, ANKRD66, GSDMC, TOGARAM2, DNAI1, GJB2, SYK, VDR, GJB3, TTC16, SHROOM3, TIPE1, S100A9, WNT9A, SPAG6, CFAP157

Column: 41598_2024_60205_MOESM1_ESM.pdf-6-PKM
Genes (31): NUCB2, NLRC3, ENKUR, DHRS9, AGBL2, KPNA2, NCALD, TSPAN6, P2RY2, PLEKHG7, TNFRSF19, HS3ST1, SUPT7L, SHANK2, TYROBP, OSBPL3, LRRIQ1, JPT1, TRIM3, GM2A, SMPD3, ESRRG, TROAP, VWA3A, TSPAN19, CIBAR2, TTLL9, GNA15, ALDH3A2, RPGR, SLC6A16

Column: 41598_2024_60205_MOESM1_ESM.pdf-6-SVIP
Genes (34): PPL, SAXO2, PLXNB2, VNN2, DSC2, NAA40, AGRN, DLK2, CLDN7, ADGRE5, IGFBP3, SOD1, PPP6R1, LRP1, SACK1D, AK4, SVIP, PLXNB1, IL4R, CRYBG1, CFAP36, SHANK2, TPD52L1, MGAM2, BNIPL, ICMT, CLPTM1L, GNA15, WASF1, RNF207, PTHLH, DHRS3, PACRG, ODAM

Column: 41598_2024_60205_MOESM1_ESM.pdf-7-SPAG6
Genes (37): NCALD, ARMC3, TPD52L1, ESRRG, S100A9, FHL2, LRP2BP, CCDC17, SFN, ECM1, EZR, BDH1, H2BC21, FER1L5, KIAA2012, MYOF, ALDH3B1, STING1, BCO2, SLC2A1, TCEA3, UPK1B, COL7A1, WDR49, WNT9A, TOGARAM2, RP1, CFAP70, DZIP1L, MUC15, WWC1, FLACC1, GJB3, TSPAN8, TTC23L, OSBPL6, C7orf57

Column: 41598_2024_60205_MOESM1_ESM.pdf-7-TNFRSF19
Genes (33): LRRC18, CLDN3, DNAH3, TMEM154, SHANK2, PLEKHB1, IL18, ZNF440, REEP4, PKP3, DIXDC1, C22orf15, CLMN, GLIPR2, DNAJA4, RFX3, TUBA1A, LRRC49, LYPD6B, PKM, GCNT3, NCALD, TNFRSF19, ALDH6A1, REC8, DYRK1B, GNA15, MYOF, IQCH, SAXO2, RAB37, MDFI, PPIF

Column: 41598_2024_60205_MOESM1_ESM.pdf-7-APOL1
Genes (34): AK4, FICD, ABCC5, APBB1, BNIPL, PLXNB2, TMEM45B, GJB2, PLP2, AGRN, PPL, SDC1, ELK3, PNPLA7, S100A6, MED25, MAL2, CCDC66, SPEF2, BCL11B, TOB1, LDHD, GPX1, LIG1, UPK1B, KRT14, ATP10B, IL4R, APOL1, HILPDA, NOS2, TGFBR3, SVIP, PAFAH1B3

Column: 41598_2024_60205_MOESM1_ESM.pdf-8-AGBL2
Genes (36): EYA4, GJB3, ESRRG, CC2D2A, SH3BGRL2, SFN, RGS22, LRRC61, ANKDD1B, TGFBI, DCDC1, CXCL6, LRRC10B, REEP4, MORN1, ARRB2, CFAP70, CDKN1A, CAPN13, RASAL1, NEK10, GBP6, TOGARAM2, GSDME, P4HA1, GPX2, SHANK2, CCDC181, GLRB, RAB3B, TMEM40, IFT74, ADH7, PLEKHB1, UBXN11, COBL

Column: 41598_2024_60205_MOESM1_ESM.pdf-8-PKM
Genes (34): MFNG, TMPRSS4, IFT140, STRA6, PKM, TUBA1A, CCDC89, IFT172, CFAP47, PTPN13, SVEP1, GNA15, DNALI1, BCAS4, SLC27A2, ADH7, SHANK2, BCO2, ENO2, SH3BGRL2, STARD13, ADORA2B, TNFRSF19, GJB2, NOS2, BIN2, KIF27, TEX9, ENKUR, RAB37, GJB3, CEP41, PTPRT, TTLL9

Column: 41598_2024_60205_MOESM1_ESM.pdf-8-SVIP
Genes (32): AK4, SLPI, PHLDA3, CLPTM1L, MVP, ELF5, SLC16A1, PPP1R9A, AGRN, SRGAP3, RHOBTB3, LTB4R, AHSA1, LRP6, PDE4D, TK1, PTGS2, POLA2, EFHD2, NAA40, SEMA3C, RGS12, PPL, RAET1E, CFAP57, BNIPL, SVIP, SHANK2, RGS14, TGFBR3, PLXNB2, CORO1C

Column: 41598_2024_60205_MOESM1_ESM.pdf-9-PKM
Genes (35): COL7A1, GJB3, RFX3, SHANK2, GBP6, EIF4EBP1, H2BC21, CDHR3, ITGA6, SFN, SHROOM3, CDC14A, EFHC1, DZIP1L, ARMH1, FHL2, DRC12, RSPH4A, PLEKHG7, FOCAD, ALDH3B1, CROCC2, CFAP299, MAB21L4, DNAH12, ARHGEF38, NSG1, PKM, EFHD2, HCLS1, PHGDH, CFAP65, IL5RA, APBB1, SLC12A2

Column: 41598_2024_60205_MOESM1_ESM.pdf-9-KIF19
Genes (34): PLAC8, GLIPR2, TNFRSF19, CSTPP1, MYOF, SELP, ZNF385A, ABCC4, FHL2, DRC9, HACD4, TMEM120B, GNA15, GALNT14, DNAJB13, DNAH3, CSTB, LRRC46, SHANK2, GRAMD2A, C6orf118, CAPSL, CLEC10A, ANXA2, PKM, P2RY2, REEP4, IFT74, DMKN, DNAAF1, ANKFN1, CEP41, BTC, SERPINB4

Column: 41598_2024_60205_MOESM1_ESM.pdf-9-SVIP
Genes (29): PLXNB2, CTSV, LAD1, SVIP, CDCP1, OBSCN, DTX2, AK4, SLC20A2, PPL, CRYBG1, GSDMC, ATP1B3, NHERF1, B9D1, NAA40, BNIPL, PTGFR, ITPR3, AGRN, LRRC4, CTSS, SYK, STMN1, CDC25B, GAPDH, TOB1, DLK2, TGFBR3

Column: 41598_2024_60205_MOESM1_ESM.pdf-10-HNF4G
Genes (35): CFAP221, BDH1, RP1, MAP3K19, LDLRAD1, ESRRG, CEP41, DAPP1, SMAGP, CDC14A, ALPL, ABHD12B, PEAK1, SLCO2B1, PLAC8, PLEKHG7, ARHGEF38, CAPN13, EIF4EBP1, COL7A1, SRD5A2, TNFRSF19, SHANK2, FHL2, BCO2, MROH9, ILDR1, FMO3, RIPOR2, GALNT14, PAQR7, GTF2E2, SHROOM3, ALDH3B1, ERICH3

Column: 41598_2024_60205_MOESM1_ESM.pdf-10-GAS7
Genes (37): SPAG6, PRR29, CSTB, TNFRSF19, IFITM1, PPP1R36, ISG20, ELK3, SHANK2, OSBPL3, PTPN13, ATF7IP2, SPON2, GLRB, TEX26, KDELR3, AK7, CIMIP1, GOLM1, ALDH18A1, ABCA13, DMKN, MB, PPM1H, CFAP53, DNAI2, PGM2, ESRRG, ALDH16A1, GNA15, ADH7, KCTD15, CDH3, HNF1B, THNSL1, TOGARAM1, CEP19

Column: 41598_2024_60205_MOESM1_ESM.pdf-10-ARHGEF38
Genes (37): ALOX15, ACTG2, RNF207, DNAJB9, FIGN, PAFAH1B3, CDC14B, PLXNB2, SVIP, BAIAP3, SHROOM3, FUZ, C1QTNF1, EGLN3, BNIPL, NCALD, AGRN, ZNF273, BCL2L11, GAPDH, MALL, APOL1, DLK2, PROS1, CTSS, AK4, MYH11, NWD1, NT5C, MEAK7, IL1R2, ABCA13, LDLRAD3, RPP38, UPK1B, CELSR2, BBS12

Column: 41598_2024_60205_MOESM1_ESM.pdf-11-SMAD3
Genes (33): CTNNBIP1, COL7A1, CXCL6, EFHB, FCGR2B, IL18, DNAH11, BEST4, TPD52L1, UBXN11, EIF4EBP1, TTC16, SH3BGRL2, TNFRSF19, KLHL6, STPG1, ERICH3, CFAP65, ITGA6, CREG1, SHANK2, KIF3B, PLEKHG7, CFAP100, GJB3, RBM43, GLRB, SFN, IL5RA, PPP1R9A, ESRRG, SHROOM3, CAPN13

Column: 41598_2024_60205_MOESM1_ESM.pdf-11-KRT14
Genes (36): SRD5A2, KCNE1, RSPH3, OSBPL3, RAB27B, ESRRG, ABCC5, PRSS12, REEP4, CFAP47, CIMIP2B, GRAMD2A, ALDH3A1, ZNF213, VWA3A, RP1, CDHR4, SHROOM3, CFAP91, ATP5F1D, TYROBP, TTC9, NCALD, CDH3, SHANK2, KRT5, WDR49, BCO2, CEP41, CFAP221, SLC2A1, PDE3B, SACK1D, NOS2, TIPE1, DRC11

Column: 41598_2024_60205_MOESM1_ESM.pdf-11-S100A9
Genes (35): LRRN1, VWA5A, ITPR3, SLPI, S100A16, BDKRB2, SDC1, KRT4, CAPN5, AK4, ADGRE5, PGM2L1, FICD, S100A9, JAG2, SVIP, ZWINT, MED25, LMNB1, POU2AF1, PLCB4, CEACAM6, DLK2, TNIP2, EGLN3, PPL, BCL11B, PLN, MBOAT7, RERG, GAPDH, IGFBP3, DUSP6, MMRN1, IQCH

Column: 41598_2024_60205_MOESM1_ESM.pdf-12-CLDN16
Genes (35): SHANK2, MUC15, ALDH3B1, UBXN11, TNFRSF19, FRMPD2, C10orf67, NUSAP1, CLGN, EZR, NUCB2, ESRRG, TOGARAM2, CCDC30, MAP3K19, PTGES, LZTFL1, ST8SIA4, STK33, CCDC17, ELK3, PKM, GALNT14, TP73, ACTG1, CREB3L4, RGS12, MYOF, FHAD1, UPK1B, DCDC2B, GJB3, PRSS12, CD14, MAPK10

Column: 41598_2024_60205_MOESM1_ESM.pdf-12-TNFRSF19
Genes (38): TIAM1, CD38, GNMT, P2RY2, SHANK2, USH1C, OSBPL3, SFN, RAB36, TOGARAM2, DNAH2, SHROOM3, SULF1, CLEC10A, CFAP52, CCDC33, MFNG, GLRB, DNAI2, WIPF3, TYROBP, MUC15, C10orf67, SAMHD1, CFAP58, CYP2B6, LGALS9B, CFAP300, ECM1, CDH3, PLEKHB1, TPD52L1, KCNE1, TSPAN6, KDELR3, TIPE1, TEX26, TNFRSF19

Column: 41598_2024_60205_MOESM1_ESM.pdf-12-POU2AF1
Genes (32): NAA40, S100A6, RIPK4, SVEP1, INKA1, GDF15, SVIP, NFE2L2, POU2AF1, GCNT3, PPIF, NCALD, ADGRE5, DLK2, EGLN3, SPACA9, ITPR2, AK4, GLB1L, ALOX15, PLXNB2, SRGAP3, HENMT1, SCGB3A1, CLDN3, PRKX, AGRN, RIPOR2, MINDY4, TMEM45B, S100A9, REEP4

Column: 41598_2024_60205_MOESM1_ESM.pdf-13-MCFD2
Genes (33): KCNN3, TSPAN19, PLEKHB1, PTGES, SEMA3C, CD200R1, IFT54, CD14, MTHFD1L, MAPK15, ANKRD45, ARHGEF38, BTC, SLC16A1, ESRRG, DTHD1, DAW1, PROM1, SHANK2, WLS, NUCB2, PLAC8, PTPN13, TRIB2, BRD3OS, DNAI1, ETV1, CEP41, STING1, CFAP100, SHROOM3, CD109, MYOF

Column: 41598_2024_60205_MOESM1_ESM.pdf-13-ADAP2
Genes (36): CYP4F3, RAP2B, WDR49, CLDN8, PLEKHG7, OSBPL3, SPEF2, BARX2, TTLL6, SEMA4B, ALDH3B1, GNA15, IFT88, BAG1, CCDC78, SHANK2, LRRC18, FBXO15, BCO2, SAMHD1, CFAP46, CEP41, MB, SMAD3, TENM4, TBC1D24, STAT2, NKX3-1, KCNE1, CFAP52, SACK1D, PKM, ENKUR, DMKN, PLEKHB1, RASA3

Column: 41598_2024_60205_MOESM1_ESM.pdf-13-LRRN1
Genes (34): SRGAP3, JPT2, MAL2, CAPN5, ELK3, GSTP1, ACTG2, GRAMD4, CHN2, ITPR3, C21orf58, CHI3L2, RHOC, PPL, DSC2, TULP3, VNN2, DYNLT1, BNIPL, USP22, PPP1R3B, TBXAS1, TSGA10, DLK2, GJB2, ALDH1A1, MVP, ALDH1L2, CIB1, MFNG, EML1, NYNRIN, SVIP, AGRN

Column: 41598_2024_60205_MOESM1_ESM.pdf-14-FHL2
Genes (32): VNN2, ALDH3B1, ESRRG, ARMH1, SH3BGRL2, GLRB, DHRS9, NSG1, PTPN13, DNAJB9, S100A9, KIF24, SHANK2, CCDC170, SFN, RSPH10B, BCO2, CFAP74, GJB3, HMGCS2, PLB1, CFAP100, MYOF, FLACC1, CFAP97D2, FGFR3, TNFRSF19, GALNT14, FHL2, QPRT, CD14, TEKT4

Column: 41598_2024_60205_MOESM1_ESM.pdf-14-GAS2L2
Genes (36): C10orf67, DTX3, SLC6A15, CAPS2, SERPING1, EFHC1, NOS2, PLEKHG7, HYDIN, VSIG4, CFAP53, VNN2, TLCD2, GNA15, LMNTD1, TNFRSF19, FICD, DNAAF1, PKM, CLDN8, ANKRD18A, TPD52L1, CD200R1, NECTIN1, DAPP1, CDH3, BCO2, KIAA2012, OSBPL3, CNGA4, CFAP221, GLB1L2, SHANK2, PPP1R36, RSPH4A, GLRB

Column: 41598_2024_60205_MOESM1_ESM.pdf-14-SVIP
Genes (35): DTX3, VNN2, GNA14, HEY2, LMO7, S100A9, SCAMP4, TFE3, PAFAH1B3, TK1, CDH3, POLA2, PLAGL2, APOL1, LRRC45, SHROOM3, PTHLH, SVIP, ITGA6, NYNRIN, CCDC30, TMEM201, ITGB4, ERICH2, DZIP3, NOSTRIN, ELF5, SDR16C5, NAA40, NUAK2, CSRP1, ANGPTL1, B3GNT2, ITPR3, BNIPL

Column: 41598_2024_60205_MOESM1_ESM.pdf-15-RHOC
Genes (34): GJB3, ECM1, C10orf67, DNAH11, DSC2, CFAP46, UBXN11, RAB11FIP1, SRGAP2C, KRT14, KCNAB2, NME7, CCDC17, NUCB2, CXCL6, CEP41, BCO2, SH3BGRL2, CD14, SHANK2, THNSL1, C7orf57, SHROOM3, IGSF3, VNN1, TPD52L1, DNAH5, ESRRG, SLC4A4, CYP4B1, CFAP74, FHL2, CAPN13, HCLS1

Column: 41598_2024_60205_MOESM1_ESM.pdf-15-TGM2
Genes (38): RSPH1, POU2AF3, NAT1, CORO7, KLK10, GNA15, CIBAR2, TIAM1, ITPR2, FOXC1, SLC35D2, LRRC46, CFAP43, RABL2A, SMAGP, NOTCH1, WDR49, CDK1, AKR1C2, PKM, PTGER2, REC8, SLC41A2, FHL2, EPPIN, ACYP1, SERPINB4, JPT1, CEP41, CSTB, CA2, DNAAF1, SH3BGRL2, PYCR1, SOX15, SERPINB13, SHANK2, TNFRSF19

Column: 41598_2024_60205_MOESM1_ESM.pdf-15-BRI3BP
Genes (36): SCGB3A1, S100A6, CD36, MAL2, SLPI, DLK2, CLPTM1L, AGRN, BNIPL, RRM2, ADGRG6, GALNT14, PLEKHA5, NAA40, KDELR3, PLP2, SVIP, ITPR2, WDR19, ARHGEF16, ZBTB7C, NPL, RNF207, PSENEN, ALDH3A2, MBOAT7, C12orf75, AK4, S100A9, LPAR5, CHN1, CAPN5, MARK2, BAIAP2, CD177, EGLN3

Column: 41598_2024_60205_MOESM1_ESM.pdf-16-DHRS9
Genes (36): POR, ELAPOR1, NUCB2, CPA3, MAPK10, ITPR2, TPD52L1, CFAP100, ESRRG, SYNE1, ABRAXAS1, PTPN13, TRMT1L, CCDC33, CDHR4, GSTP1, DNAH6, GJB3, PPP4R1, RRM2, SHROOM3, LRRC71, CCDC17, CEP41, CTTNBP2NL, AGRN, PDE3B, ZNF473, TNFRSF19, CDC14A, AP1S3, FHAD1, FHL2, S100A2, EFHD2, GJB2

Column: 41598_2024_60205_MOESM1_ESM.pdf-16-SIGLEC10
Genes (34): CIBAR2, OSBPL3, ESRRG, SHANK2, REEP4, TIAM1, CSTB, VWA3A, PKM, TYROBP, CFAP53, HACD4, PLEKHG7, RECQL, IFT172, ARMC3, C22orf15, SYNE1, TGM2, CFAP52, CCDC33, ISYNA1, EZR, TNFRSF19, LILRB4, GNA15, CDH3, CD14, SACK1D, AKR1C3, HNF1B, MISP, CLEC10A, CLDN16

Column: 41598_2024_60205_MOESM1_ESM.pdf-16-CNTRL
Genes (34): VAV3, POLA2, NUAK2, MAL2, SVIP, ADAM12, NAA40, AK4, GALNT16, ADGRE5, SYK, DLK2, EGLN3, TPD52L1, POLR2A, PLEKHB1, C1QTNF1, CLMN, ZMYND10, C3orf70, FBXO36, DYNLRB1, FIGN, SLAIN1, B4GALT5, CASP8, POC1A, UCP2, SRC, GTF3C1, PLN, ICMT, SERPINA1, MFNG

Column: 41598_2024_60205_MOESM1_ESM.pdf-17-CAPN13
Genes (37): TNFAIP8, DNAH5, OSBPL6, PTPN6, TKT, TEKT4, MAPK10, CENPF, NCALD, RPL7A, SPATA17, NUCB2, CCDC187, IFT25, S100A9, CXCL6, GALNT14, CCDC17, SFN, OXR1, CYP26A1, CFAP74, TPPP, SHANK2, ZBBX, DTX2, MYLK, KIAA2012, C11orf16, DNAH10, PHLDA3, STAT6, RUVBL1, GLIPR2, CYB561A3, GJB3, ESRRG

Column: 41598_2024_60205_MOESM1_ESM.pdf-17-CBR1
Genes (31): CLDN3, SHROOM3, CCDC170, NAV2, NSG1, CIMAP3, PRR4, REC8, RSPH1, EFEMP2, GJB2, ALOX15, OSBPL3, A4GALT, MUC16, CDKN1A, NUCB2, ALDH3B1, DRC11, PPP1R36, TNFRSF19, KCNE1, RNF227, RABL2A, PEAK1, TCF20, SHISA5, PKM, SHANK2, SLC6A15, APOBEC3G

Column: 41598_2024_60205_MOESM1_ESM.pdf-17-PTHLH
Genes (36): NSA2, CSTPP1, IQANK1, CLMN, GSTA1, LPAR5, ADGRE5, DLK2, IFT43, SUV39H2, TENT5B, KRT4, ADGRG6, SERTAD1, CEP19, PPL, WNT9A, OSCP1, ITPR3, DNALI1, AK4, SVIP, LIMCH1, DNAJB9, APBB1, RPL37A, POLR2A, PLXNB2, CLEC7A, SMAD3, WDR86, APOL1, MRTFB, NT5C, VNN2, CASP8

Column: 41598_2024_60205_MOESM1_ESM.pdf-18-ESRRG
Genes (31): SULT1E1, DRC5, AQP3, TKT, RAB38, GALNT14, GJB3, CABCOCO1, JPT1, KLHL6, FHL2, SHANK2, ADH7, ARHGEF38, S100A9, C10orf67, ESRRG, SESN1, SHROOM3, CCDC17, SHISA5, DNAH11, FLACC1, CAPN13, MAD2L2, RPSA, ATP10B, ANXA8, TEKT2, SFN, CEP41

Column: 41598_2024_60205_MOESM1_ESM.pdf-18-OSBPL3
Genes (38): PTPN6, OSBPL3, CD14, GNA15, CSTB, LDHD, SAMHD1, SLFN13, CAMK1D, C20orf96, SHANK2, RP1, SNRNP70, NPHP1, INKA1, C11orf16, DNAJB13, CRACR2A, GRAMD2A, ADGRF1, UBASH3B, TSPAN6, ENKUR, NAT1, NCALD, NUCB2, DNAAF6, TTC21A, TMEM107, ADH7, DRC3, PNKD, PLEKHG7, PRR29, FAM216B, PTGER2, CIMAP1B, SPAG6

Column: 41598_2024_60205_MOESM1_ESM.pdf-18-RSPH4A
Genes (35): PTHLH, ZBTB7C, MS4A8, AK4, JAG1, NAA40, NOS2, DLK2, AGRN, ALDH1L1, PRSS8, CDCP1, IGSF9, ITPR3, STK17A, ICA1L, LPAR5, EPN3, CLIC1, RWDD2B, CCNO, SYNE1, ENO2, ANKRD65, CAPN5, BNIPL, PPL, SAXO4, RPL35, JAG2, SDC1, ABCC5, CARD8, PLXNB2, POLR2A

Column: 41598_2024_60205_MOESM1_ESM.pdf-19-ESRRG
Genes (31): TRMT1L, KIF11, WLS, DRC9, SDK1, BCO2, TMEM40, ORAI2, ADGRF1, SHANK2, SHROOM3, ESRRG, IL5RA, LYZ, DTHD1, TPD52L1, GJB3, TKT, PZP, CLIC5, GLRB, VWA3B, GALNT14, EMB, CEP41, TSGA10, SFN, STING1, CD14, TNC, ANO1

Column: 41598_2024_60205_MOESM1_ESM.pdf-19-OSBPL3
Genes (34): SLC25A14, AKR1C3, RAB37, EFHC2, DRC9, APOBEC3G, BCKDHB, PTPRT, CFAP53, MSH3, CDH3, CHST9, GRAMD2A, MUC15, JAML, TNFRSF19, ESRRG, TEX26, CSTB, IL5RA, BBS12, S1PR5, ITPR2, PTGES, CHST15, CAPS2, TOGARAM2, IRF9, ZNF473, PPP1R36, OSBPL3, PODNL1, ALDH3B1, JPT1

Column: 41598_2024_60205_MOESM1_ESM.pdf-19-ENKUR
Genes (36): TMC5, ITGA6, TMED3, HEY2, AK4, RCOR1, ACTG2, NUAK2, CLPTM1L, DNAJB9, SLC16A3, CD200R1, SVIP, ID4, SORBS2, PLXNB2, DLK2, CDKN2D, CFAP45, HNRNPA0, LRRC4, RACGAP1, NUCB2, SRGAP3, TLCD2, B3GNT2, MUC20, S100A16, S100A6, JAG2, STMN1, MED25, MAL2, TSPAN17, EGFL6, NOSTRIN
